Paper: PMC10318070
Gene lists read by software from the paper's tables and supplementary files (Rummagene). Names were converted to human gene symbols, whatever the organism studied; row order is not kept.

Column: 12276_2023_1010_MOESM5_ESM.xlsx-piR-1742-Gene_ID
Caption: its antisense transcripts revealed 31 differentially expressed proteins between the two groups (Supplementary Fig. **6**)  Supplementary Table S6
Genes (125): SNRPA PC FBL DDX1 RPSA NAMPT CKAP4 RPL35A EEF1A2 TUBB KRT5 LMNA KRT10 DCD TUBB4B RPL6 RPS8 UGDH RPS6 DDOST RPL23A RPS3 RPL18 ATP5F1C RPL18A LDHA HSPA9 ATP5F1A H1-3 KPRP HNRNPH1 RPS4X MYO1C HSP90AA1 PRDX1 KRT8 KRT6A APRT RPL3 RPS14 MYH9 SRSF1 RPL11 MYL6 RPL17 H2BC12 ALB KRT18 HSPA8 LASP1 RPL15 SLC25A4 RPS2 HSPB1 RPL10A HNRNPC RPS18 PFKP RPL23 PLEC RPS24 RPS15A KRT16 SLC25A3 CSRP1 TUFM KRT6B CPSF6 KRT2 RPL4 RPS9 KRT1 TUBA1B RPS13 NQO1 RPL27 AZGP1 XRCC5 TGM3 RPL24 SRSF3 RPS25 DLST KRT4 DARS1 RPL28 KRT9 ATP5F1B RPL12 MYO1B MAP1B RPS27A HSPD1 ACTB HNRNPU RPL7A SLC6A4 VIM RPL35 TWF2 ANXA2 RPS3A RPL8 RPLP0 DIRAS2 RPL13 MACROH2A1 RPL7 KRT14 KRT13 RPL14 GAPDH SNRPD1 ALDH1A2 RPL26 PYGL TUBB3 KRT7 COPA NUCLEOLIN ALDH18A1 DSG1 LTF CAPN2 HNRNPH3

Column: 12276_2023_1010_MOESM6_ESM.xlsx-piR-NC-Gene_ID
Caption: To clarify the reason that piR-1**7**  Supplementary Table S7
Genes (185): KRT77 S100A9 TSPYL2 CSTA RPL28 KRT18 H2BC12 LDHA ATP5F1B LYZ ZG16B DSG1 DCD RPS24 RPS11 MYL6 PSMB5 RPL8 KRT73 CTSD TUBA1B KRT5 BLMH NUCLEOLIN RPS16 TUFM HSPD1 KRT78 RPS4X RPS7 RPL10 RPL23A RPL6 AP2M1 COPA NPM1 S100A8 HSPA8 TGM2 SIAE ARG1 GAPDH CALML5 ATP5F1C DSP CPA4 TUBA4A VIM KRT81 RPS3 A2M RDH11 KRT7 ALDH1A2 RPL12 TGM1 HRNR KRT6B CEP350 KRT14 KRT19 GPATCH3 ACTBL2 SCGB2A2 FLG2 RPS13 RPL17 HNRNPM BPIFA1 TUBB3 SRSF1 PSMB6 RPL11 DDX21 PRDX1 PSMA6 PKLR RPL26 KRT8 CAT RPL30 RPS8 MACROH2A1 HNRNPC KRT9 SOWAHA JUP PLEC RPL4 PRDX6 HBB RPL7A ANXA2 RPL24 KRT35 NAMPT RPS6 KRT6A TUBB4B DHX9 LPO TMEM33 RPL27 SLC25A3 PYGL SERPINA12 EEF1A1 RPL7 HBZ RPS14 GSDMA SERPIND1 ALB RPL14 RPS25 CKAP4 RPS9 KRT16 GM2A EEF2 G6PD FBLL1 RPL10A EEF1G SLC25A5 RPL18 GLS UQCRC2 ABCC11 DDX3X RAB10 HUWE1 RPL29 ATP5F1A PDLIM5 RPL31 KRT2 MFN1 KPRP KRT1 DLST RPL3 RUVBL2 CCDC40 MYH9 CASP14 DDOST RPS27A RPL15 PFKP H1-3 RPL13 HNRNPL AZGP1 RPS2 LCN1 GGCT LTF BTN1A1 SERPINB3 TWF2 RPLP0 RPS3A TUBB HNRNPH1 KRT10 TGM3 APRT EIF4A2 HSPB1 SERPINC1 HSP90AA1 RPL23 MYO1C ACTB DDX39B PIP RPS18 SNRPA SCGB1D2 RPS10 RPL13A LMNA SERPINB12 PGM5
